Paper: PMC9465290
Source: Rummagene, which extracts columns of genes from supplementary tables. Genes are given as human symbols even where the study used another organism, and not in the table's order.

Column: fgene-13-972043.nxml--Id
Caption: Using co-expression analysis (Figures 2A,B) and univariate COX regression analysis (Figure 2C; **Table 2**)  Univariate Cox regression analysisNOP2NSUN2TET3NSUN6TET1YBX1DNMT3B
Genes (7): YBX1, TET1, TET3, DNMT3B, NSUN2, NSUN6, NOP2
